Paper: PMC9262951
Gene lists read by software from the paper's tables and supplementary files (Rummagene). Names were converted to human gene symbols, whatever the organism studied; row order is not kept.

Column: 41598_2022_15731_MOESM2_ESM.xlsx-Human_NASH_vs_CON-GeneID
Caption: the up- and down-regulation of 422 and 615 genes, respectively (Fig. 1D and Table **S1**)  Supplementary Table S1
Genes (774): A4GALT AASS ABCC9 ACAA2 ACADM ACOT12 ACSM2A ACSM2B ACSS1 ADAM19 ADAM22 ADAM9 ADAMTS16 ADAMTS7 ADGRA2 ADGRL1 ADM ADRA1A AFP AGBL4 AGL AGMAT AGPAT5 AGTRAP AIFM2 AKAP7 AKR1A1 AKTIP ALDH1A2 ALDH1A3 ALDOA ALPK2 ALPK3 ALPL AMZ1 ANGPTL8 ANKRD29 ANKRD33B ANKS1B ANKS6 ANLN ANXA8 AOAH AOC1 AOX1 APBA3 APOA5 AQP4 ARAP3 ARFGEF3 ARHGAP10 ARHGEF19 ARHGEF2 ARHGEF4 ARL14 ARMC9 ARRDC4 ARVCF ASCL1 ASF1B ATOH7 ATP13A2 ATP13A4 AVPI1 AXIN1 BAIAP2L1 BCAR1 BCL2L12 BCL2L14 BDH2 BEX1 BHLHA15 BHLHE40 BOC BORCS6 BPI BST2 BTG3 C19orf44 C3orf85 C7 C8orf58 CACNA1H CALHM5 CARD10 CARD19 CBR3 CBX4 CCDC124 CCDC141 CCDC170 CCDC80 CCDC86 CCL21 CCN4 CCNB2 CCNF CD22 CD69 CDC25A CDC42EP1 CDCA7 CDH19 CDH5 CDHR2 CDHR5 CDK18 CDK20 CEACAM6 CEP131 CEP170B CEP55 CFAP210 CFAP91 CHI3L2 CHPF CHRM2 CHRNA5 CHST9 CIB2 CIC CILP CKAP2L CLDN15 CLSPN CLSTN2 COL14A1 COL15A1 COL19A1 COL1A1 COL1A2 COL3A1 COL4A1 COL4A2 COL4A3 COL5A3 COL6A1 COL6A2 COXFA4L2 CPD CPT1C CRIP3 CROCC CRTC1 CSPG4 CSTPP1 CTH CTSG CXCL16 CXCR4 CXCR6 CYP26A1 CYP26B1 CYP4F22 DAPK3 DCHS1 DCTPP1 DDC DDIAS DEAF1 DEFA3 DEFB1 DEFB132 DGKZ DHRS2 DHX34 DLGAP5 DMPK DNAH8 DNAL4 DNASE1 DOK5 DPCD DRC9 DTHD1 DTNA DUOX2 DUSP18 DUSP2 DUSP6 DVL1 DYDC2 DYSF E2F2 EDA2R EDAR EDN1 EFEMP2 EFNB1 EGFL7 EGLN3 EI24 EIF5A2 ELFN1 ELMO3 EML5 ENO2 EPB41L1 EPB41L4B EPHA2 EPHA4 EPO EPS8L2 ETFDH ETNPPL ETV5 EXOC3L1 EXOC3L2 EYA2 F2RL2 F9 FAAP24 FABP4 FAM110B FAM227A FAM3A FAM43A FANCA FANCC FAT3 FBP1 FBXL14 FBXL19 FBXO43 FCMR FCRL6 FGF12 FGF23 FGF7 FHIT FIGNL2 FITM1 FKBP8 FLNC FLRT2 FLT4 FLVCR1 FOXK1 FOXO1 FREM2 FRMD7 FRMD8 FURIN FXN G0S2 GABRA5 GALNT4 GANC GAREM1 GAS2L1 GAS6 GATD3 GCDH GCNT3 GDF15 GFRA1 GIPC3 GIT1 GLDC GNAT2 GNLY GOT2 GPD1 GPR137B GPR153 GPR161 GPR88 GPRIN3 GPSM1 GRAMD1A GRAMD4 GREB1 GRIA3 GRID1 GSDMC GTPBP2 GTSE1 H1-5 H2AC11 H2AC12 H2AC13 H2AC14 H2AC21 H2AC4 H2AX H2AZ2 H2BC10 H2BC11 H2BC12 H2BC13 H2BC14 H2BC15 H2BC17 H2BC3 H2BC9 H3C10 H3C11 H3C12 H3C2 H3C3 H3C8 H4C1 H4C4 H4C9 HADH HADHB HASPIN HBD HBEGF HDAC7 HERC5 HGS HIC1 HID1 HILPDA HJURP HMCN1 HMGA1 HMOX1 HOMER1 HORMAD2 HPS5 HSD17B14 HSDL2 HSPB1 HSPG2 IER5L IFIT2 IFITM2 IFITM3 IFT81 IGFBP2 IGFBP5 IGFLR1 IHO1 IKZF2 IL33 ILDR2 INAFM1 INCENP INF2 INHBB INPP5F ISYNA1 ITGA3 ITGA5 ITGA8 ITPKA ITPR3 JCHAIN KANK4 KCNC4 KCNE4 KCNJ15 KCNJ16 KCNJ6 KCNMA1 KCTD17 KIF11 KIF14 KIF15 KIF23 KIF26A KIF3C KIF7 KIRREL1 KLC2 KLF10 KLF9 KLHDC7A KLHL5 KLRB1 KLRC2 KLRD1 KLRF1 KRT19 LACTB2 LAMA4 LCA5L LCN2 LEKR1 LGALS1 LHX9 LIAT1 LIPC LLGL1 LOX LOXL2 LPCAT4 LPL LRP10 LRP2 LRRC19 LRRC55 LRRC61 LSAMP LXN LY9 LZTS2 MACROH2A2 MAD1L1 MAFK MAG MAP1A MAP1S MAP2K7 MAP3K12 MAP3K14 MAPDA MAPK11 MAPK13 MAPK3 MARCHF3 MCF2L2 MCTP2 MCUB MDK MEAK7 MELTF MEP1B MFAP3L MKNK2 MMACHC MOXD1 MPO MPZ MS4A4E MSANTD3 MTCH2 MTMR11 MUC13 MUC16 MUC5B MUSK MYBL2 MYOM1 MYOT NAB2 NABP1 NAGS NALCN NAP1L3 NAT2 NBPF12 NCR3LG1 NECTIN2 NEIL3 NFKB2 NLGN2 NOD1 NOL12 NOL4 NOS1AP NOTCH3 NOVA2 NPM2 NPR3 NPTX2 NR4A1 NR4A2 NR4A3 NRCAM NRN1 NT5C NT5DC1 NTMT1 NUDT19 OASL OAT OGN OLFML2B OLR1 OMD OR10J5 OR7D2 ORAI2 OSBPL11 P2RX4 P2RY6 P3H4 P4HA1 PADI1 PAFAH1B3 PALM PANX2 PAPPA PAQR4 PARP10 PCBP4 PCDHB12 PCSK5 PDPN PDZRN4 PFKFB4 PFKP PHETA1 PHF19 PHKG1 PHLPP2 PIGR PIK3C2G PIK3R1 PIMREG PITPNM3 PIWIL4 PKD1 PKM PKN1 PKP2 PLBD1 PLCB1 PLEKHH3 PLEKHN1 PLIN3 PLK1 PLK4 PLOD2 PLOD3 PLPPR2 PLSCR2 PLTP PLVAP PLXNA3 PNPLA4 POSTN PPARGC1A PPFIA4 PPM1F PPM1H PPP1R16B PPP1R35 PRELP PRG4 PRKAB2 PRKN PROSER3 PRR11 PRR5 PTCHD4 PTGDR PTH2R PTK6 PTK7 PTP4A1 PTPRH PTPRS PTPRZ1 PWP2 PWWP3B PXDN PYGB QDPR QRICH2 RAB13 RAB3B RAB3D RAD51 RAPGEF3 RASSF7 RBM20 REG1A RGPD3 RHNO1 RHOJ RHPN1 RNF157 RNF24 RPL28 RPL36 RPS16 RPS6KA6 RPS6KL1 RRM2 RRP7A RTP4 S100P S1PR3 SAR1B SCAMP4 SCART1 SCGN SCHIP1 SCML4 SCN1B SCN7A SELENOM SERINC2 SERPINE1 SERTAD1 SERTM2 SESN1 SEZ6L2 SF3A2 SGCB SGK1 SH2D1A SH3BGRL2 SH3GL1 SH3TC1 SHC1 SHCBP1 SHISA4 SHISA5 SHROOM1 SHROOM3 SIPA1 SLC10A3 SLC16A12 SLC22A15 SLC24A4 SLC25A20 SLC25A38 SLC29A4 SLC2A1 SLC35E4 SLC44A5 SLC4A4 SLC52A2 SLC5A1 SLC5A11 SLC5A9 SLC75A1 SLC7A1 SLCO1A2 SMAD6 SMAD9 SMOX SMPD3 SMTN SNPH SNX33 SOX12 SOX4 SPATA18 SPDYC SPEG SPOCK1 SPRY4 SPTBN5 SRD5A1 SRL SSH3 SSTR1 SSX2IP ST3GAL2 ST6GALNAC4 ST6GALNAC6 ST8SIA3 STAC STARD13 STBD1 STC2 STEAP1 STEAP2 STX19 SULF2 SULT2A1 SURF1 SV2B SYT10 SYT11 SYT7 TAFA5 TAT TCF3 TCF7L1 TDRD10 TECTB TEN1 TESMIN TFPI2 TGFA TGM2 THBD THBS1 THSD1 TIE1 TIGD2 TIGD4 TIGIT TIMP1 TLCD3A TLCD4 TLE6 TM4SF5 TMBIM4 TMC5 TMEM100 TMEM171 TMEM182 TMEM184A TMEM236 TMEM250 TMEM255B TMEM54 TMEM74B TMSB10 TNFAIP3 TNFRSF12A TNFSF8 TNIK TOR2A TOX3 TP53INP1 TREH TREM1 TRHDE TRIOBP TRNP1 TRPM3 TSC22D4 TSPAN18 TSPAN4 TTC39A TTC7B TTLL4 TTN TTPAL TUBA4A TUFT1 TULP3 TWF2 TYMP UBALD1 UBE2C UBE2QL1 UCHL1 UGT2B17 ULBP2 ULK4 UNC13D UNC93A USHBP1 USP18 USP43 VASH1 VCAM1 VIPR1 VLDLR VNN1 VSIG10L VWA1 WBP2NL WDR54 WTIP XKR4 XRRA1 XYLT1 YEATS2 ZBED3 ZC3H12D ZC3H3 ZDHHC13 ZDHHC19 ZDHHC8 ZFP36L2 ZFP82 ZNF23 ZNF273 ZNF385B ZNF385D ZNF395 ZNF469 ZNF521 ZNF525 ZNF667 ZNF787 ZNF831 ZNF878 ZSCAN18 ZSWIM4 ZSWIM5 ZYG11A ZYX

Column: 41598_2022_15731_MOESM2_ESM.xlsx-Human_NASH_vs_CON-gene_name
Caption: the up- and down-regulation of 422 and 615 genes, respectively (Fig. 1D and Table **S1**)  Supplementary Table S1
Genes (775): A4GALT AASS ABCC9 ACAA2 ACADM ACOT12 ACSM2A ACSM2B ACSS1 ADAM19 ADAM22 ADAM9 ADAMTS16 ADAMTS7 ADGRA2 ADGRL1 ADM ADRA1A AFP AGBL4 AGL AGMAT AGPAT5 AGTRAP AIFM2 AKAP7 AKR1A1 AKTIP ALDH1A2 ALDH1A3 ALDOA ALPK2 ALPK3 ALPL AMZ1 ANGPTL8 ANKRD29 ANKRD33B ANKS1B ANKS6 ANLN ANXA8 AOAH AOC1 AOX1 APBA3 APOA5 AQP4 ARAP3 ARFGEF3 ARHGAP10 ARHGEF19 ARHGEF2 ARHGEF4 ARL14 ARMC9 ARRDC4 ARVCF ASCL1 ASF1B ATOH7 ATP13A2 ATP13A4 AVPI1 AXIN1 BAIAP2L1 BCAR1 BCL2L12 BCL2L14 BDH2 BEX1 BHLHA15 BHLHE40 BOC BORCS6 BPI BST2 BTG3 C19orf44 C3orf85 C7 C8orf58 CACNA1H CALHM5 CARD10 CARD19 CBR3 CBX4 CCDC124 CCDC141 CCDC170 CCDC80 CCDC86 CCL21 CCN4 CCNB2 CCNF CD22 CD69 CDC25A CDC42EP1 CDCA7 CDH19 CDH5 CDHR2 CDHR5 CDK18 CDK20 CEACAM6 CEP131 CEP170B CEP55 CFAP210 CFAP91 CHI3L2 CHPF CHRM2 CHRNA5 CHST9 CIB2 CIC CILP CKAP2L CLDN15 CLSPN CLSTN2 COL14A1 COL15A1 COL19A1 COL1A1 COL1A2 COL3A1 COL4A1 COL4A2 COL4A3 COL5A3 COL6A1 COL6A2 COXFA4L2 CPD CPT1C CRIP3 CROCC CRTC1 CSPG4 CSTPP1 CTH CTSG CXCL16 CXCR4 CXCR6 CYP26A1 CYP26B1 CYP4F22 DAPK3 DCHS1 DCTPP1 DDC DDIAS DEAF1 DEFA3 DEFB1 DEFB132 DGKZ DHRS2 DHX34 DLGAP5 DMPK DNAH8 DNAL4 DNASE1 DOK5 DPCD DRC9 DTHD1 DTNA DUOX2 DUSP18 DUSP2 DUSP6 DVL1 DYDC2 DYSF E2F2 EDA2R EDAR EDN1 EFEMP2 EFNB1 EGFL7 EGLN3 EI24 EIF5A2 ELFN1 ELMO3 EML5 ENO2 EPB41L1 EPB41L4B EPHA2 EPHA4 EPO EPS8L2 ETFDH ETNPPL ETV5 EXOC3L1 EXOC3L2 EYA2 F2RL2 F9 FAAP24 FABP4 FAM110B FAM227A FAM3A FAM43A FANCA FANCC FAT3 FBP1 FBXL14 FBXL19 FBXO43 FCMR FCRL6 FGF12 FGF23 FGF7 FHIT FIGNL2 FITM1 FKBP8 FLNC FLRT2 FLT4 FLVCR1 FOXK1 FOXO1 FREM2 FRMD7 FRMD8 FURIN FXN G0S2 GABRA5 GALNT4 GANC GAREM1 GAS2L1 GAS6 GATD3 GCDH GCNT3 GDF15 GFRA1 GIPC3 GIT1 GLDC GNAT2 GNLY GOT2 GPD1 GPR137B GPR153 GPR161 GPR88 GPRIN3 GPSM1 GRAMD1A GRAMD4 GREB1 GRIA3 GRID1 GSDMC GTPBP2 GTSE1 H1-5 H2AC11 H2AC12 H2AC13 H2AC14 H2AC21 H2AC4 H2AX H2AZ2 H2BC11 H2BC12 H2BC13 H2BC14 H2BC15 H2BC17 H2BC3 H2BC9 H3C10 H3C11 H3C12 H3C2 H3C3 H3C8 H4C1 H4C4 H4C9 HADH HADHB HASPIN HBD HBEGF HDAC7 HERC5 HGS HIC1 HID1 HILPDA HJURP HMCN1 HMGA1 HMOX1 HOMER1 HORMAD2 HPS5 HSD17B14 HSDL2 HSPB1 HSPG2 IER5L IFIT2 IFITM2 IFITM3 IFT81 IGFBP2 IGFBP5 IGFLR1 IHO1 IKZF2 IL33 ILDR2 INAFM1 INCENP INF2 INHBB INPP5F ISYNA1 ITGA3 ITGA5 ITGA8 ITPKA ITPR3 JCHAIN KANK4 KCNC4 KCNE4 KCNJ15 KCNJ16 KCNJ6 KCNMA1 KCTD17 KIF11 KIF14 KIF15 KIF23 KIF26A KIF3C KIF7 KIRREL1 KLC2 KLF10 KLF9 KLHDC7A KLHL5 KLRB1 KLRC2 KLRD1 KLRF1 KRT19 LACTB2 LAMA4 LCA5L LCN2 LEKR1 LGALS1 LHX9 LIAT1 LIPC LLGL1 LOX LOXL2 LPCAT4 LPL LRP10 LRP2 LRRC19 LRRC55 LRRC61 LSAMP LXN LY9 LZTS2 MACROH2A2 MAD1L1 MAFK MAG MAP1A MAP1S MAP2K7 MAP3K12 MAP3K14 MAPDA MAPK11 MAPK13 MAPK3 MARCHF3 MCF2L2 MCTP2 MCUB MDK MEAK7 MELTF MEP1B MFAP3L MKNK2 MMACHC MOXD1 MPO MPZ MS4A4E MSANTD3 MTCH2 MTMR11 MUC13 MUC16 MUC5B MUSK MYBL2 MYOM1 MYOT NAB2 NABP1 NAGS NALCN NAP1L3 NAT2 NBL1 NBPF12 NCR3LG1 NECTIN2 NEIL3 NFKB2 NLGN2 NOD1 NOL12 NOL4 NOS1AP NOTCH3 NOVA2 NPM2 NPR3 NPTX2 NR4A1 NR4A2 NR4A3 NRCAM NRN1 NT5C NT5DC1 NTMT1 NUDT19 OASL OAT OGN OLFML2B OLR1 OMD OR10J5 OR7D2 ORAI2 OSBPL11 P2RX4 P2RY6 P3H4 P4HA1 PADI1 PAFAH1B3 PALM PANX2 PAPPA PAQR4 PARP10 PCBP4 PCDHB12 PCSK5 PDPN PDZRN4 PFKFB4 PFKP PHETA1 PHF19 PHKG1 PHLPP2 PIGR PIK3C2G PIK3R1 PIMREG PITPNM3 PIWIL4 PKD1 PKM PKN1 PKP2 PLBD1 PLCB1 PLEKHH3 PLEKHN1 PLIN3 PLK1 PLK4 PLOD2 PLOD3 PLPPR2 PLSCR2 PLTP PLVAP PLXNA3 PNPLA4 POSTN PPARGC1A PPFIA4 PPM1F PPM1H PPP1R16B PPP1R35 PRELP PRG4 PRKAB2 PRKN PROSER3 PRR11 PRR5 PTCHD4 PTGDR PTH2R PTK6 PTK7 PTP4A1 PTPRH PTPRS PTPRZ1 PWP2 PWWP3B PXDN PYGB QDPR QRICH2 RAB13 RAB3B RAB3D RAD51 RAPGEF3 RASSF7 RBM20 REG1A RGPD3 RHNO1 RHOJ RHPN1 RNF157 RNF24 RPL28 RPL36 RPS16 RPS6KA6 RPS6KL1 RRM2 RRP7A RTP4 S100P S1PR3 SAR1B SCAMP4 SCART1 SCGN SCHIP1 SCML4 SCN1B SCN7A SELENOM SERINC2 SERPINE1 SERTAD1 SERTM2 SESN1 SEZ6L2 SF3A2 SGCB SGK1 SH2D1A SH3BGRL2 SH3GL1 SH3TC1 SHC1 SHCBP1 SHISA4 SHISA5 SHROOM1 SHROOM3 SIPA1 SLC10A3 SLC16A12 SLC22A15 SLC24A4 SLC25A20 SLC25A38 SLC29A4 SLC2A1 SLC35E4 SLC44A5 SLC4A4 SLC52A2 SLC5A1 SLC5A11 SLC5A9 SLC75A1 SLC7A1 SLCO1A2 SMAD6 SMAD9 SMOX SMPD3 SMTN SNPH SNX33 SOX12 SOX4 SPATA18 SPDYC SPEG SPOCK1 SPRY4 SPTBN5 SRD5A1 SRL SSH3 SSTR1 SSX2IP ST3GAL2 ST6GALNAC4 ST6GALNAC6 ST8SIA3 STAC STARD13 STBD1 STC2 STEAP1 STEAP2 STX19 SULF2 SULT2A1 SURF1 SV2B SYT10 SYT11 SYT7 TAFA5 TAT TCF3 TCF7L1 TDRD10 TECTB TEN1 TESMIN TFPI2 TGFA TGM2 THBD THBS1 THSD1 TIE1 TIGD2 TIGD4 TIGIT TIMP1 TLCD3A TLCD4 TLE6 TM4SF5 TMBIM4 TMC5 TMEM100 TMEM171 TMEM182 TMEM184A TMEM236 TMEM250 TMEM255B TMEM54 TMEM74B TMSB10 TNFAIP3 TNFRSF12A TNFSF8 TNIK TOR2A TOX3 TP53INP1 TREH TREM1 TRHDE TRIOBP TRNP1 TRPM3 TSC22D4 TSPAN18 TSPAN4 TTC39A TTC7B TTLL4 TTN TTPAL TUBA4A TUFT1 TULP3 TWF2 TYMP UBALD1 UBE2C UBE2QL1 UCHL1 UGT1A3 UGT2B17 ULBP2 ULK4 UNC13D UNC93A USHBP1 USP18 USP43 VASH1 VCAM1 VIPR1 VLDLR VNN1 VSIG10L VWA1 WBP2NL WDR54 WTIP XKR4 XRRA1 XYLT1 YEATS2 ZBED3 ZC3H12D ZC3H3 ZDHHC13 ZDHHC19 ZDHHC8 ZFP36L2 ZFP82 ZNF23 ZNF273 ZNF385B ZNF385D ZNF395 ZNF469 ZNF521 ZNF525 ZNF667 ZNF787 ZNF831 ZNF878 ZSCAN18 ZSWIM4 ZSWIM5 ZYG11A ZYX

Column: 41598_2022_15731_MOESM6_ESM.xlsx-ISMARA_Human_NASH-Motif
Caption: 249 transcription factors predicted to have altered activity in NASH and lipotoxicity, respectively (Table **S5**)  Supplementary Table S5
Genes (22): CXXC1 FOSL1 FOXL1 HMGA1 HOXC13 HOXC8 HOXD10 IKZF1 IRF3 IRF9 KLF15 KLF3 MAFK MECP2 MZF1 NFIA NR1H4 NR3C1 PITX1 SP3 TBP ZFX

Column: 41598_2022_15731_MOESM6_ESM.xlsx-CREMA_Human_NASH-Motif
Caption: 249 transcription factors predicted to have altered activity in NASH and lipotoxicity, respectively (Table **S5**)  Supplementary Table S5
Genes (95): ARID5A ATF7 BARHL1 BATF BPTF CEBPA CEBPG CREB1 CUX2 DUXA EBF1 ERG FOSB FOSL1 FOXL1 FOXQ1 GATA2 GATA3 GATA5 GCM2 GLI3 GMEB2 HIC2 HIVEP1 HMBOX1 HMGA1 HNF4G HOMEZ HOXA5 HOXC9 HOXD10 IKZF1 IRX2 IRX3 ISL1 ISX JDP2 JUN KLF3 KLF8 LHX6 MAFK MEF2B MESP1 MLXIPL MYB NFIA NFIL3 NFKB2 NKX2-3 NR1H4 NR1I2 NR2E1 NR2E3 NR2F1 NR2F2 NR3C1 NR4A3 NR6A1 NRF1 ONECUT1 PAX5 PAX8 PBX3 PGR PITX3 RARA RARB RARG REL RELB REST RORC RREB1 SIX6 SOX18 SOX21 SP1 SP100 SP3 SPIC SREBF2 SRF TBP TBX5 TCF7 TEAD4 WRNIP1 ZBTB3 ZKSCAN3 ZNF263 ZNF423 ZNF524 ZNF652 ZNF784

Column: 41598_2022_15731_MOESM4_ESM.xlsx-Human_NASH_vs_CON-geneName
Caption: of PAL stimulation in mouse hepatocytes (up-regulated: 830 and down-regulated: 552) (Fig. 2A,F; Table **S3**)  Supplementary Table S3
Genes (279): ACAA1 ACADM ACADS ACAT1 ACMSD ACOT12 ACSF3 ACY1 AFMID AGMAT AGRN AGT AHSA1 AK3 AKR1C3 ALDH1B1 ALDOB ALG9 ANXA13 AP2A1 APOA4 ARF5 ARHGAP18 ARID1B BCLAF1 BPNT2 BYSL BZW1 BZW2 C1QA C4A CA14 CA5B CALR CASP1 CAT CC2D1B CCDC117 CCDC50 CD99 CDC42 CDHR2 CDK9 CDO1 CDV3 CERT1 CHKB CHPF CMPK1 CMTR1 CNBP CNOT11 COX5B COX6A1 CPPED1 CSN1S1 CSNK2B CSTA CUL1 CYB5R2 CYBB CYFIP1 D2HGDH DCAF8 DDX24 DECR1 DGLUCY DHX57 DNAJC2 DPM1 DPP4 EBP EEF2 EHD4 EIF3A EIF3L EIF5A ENO3 EPPK1 EPRS1 ERO1A FABP4 FAM185A FAM3C FAM50A FBP1 FBP2 FGG FGL2 FLII FNIP2 GALK1 GDA GGA3 GLG1 GLTP GPN1 GPX1 GPX3 GPX4 GRAMD4 GRIP1 GTPBP1 H2AC6 H6PD HADH HADHB HDHD2 HNRNPA0 HNRNPUL1 HSCB HSDL2 HSP90AB1 IDNK INF2 IPO5 ITGA5 ITPRID2 JPT2 KARS1 KCMF1 KXD1 LHPP LPGAT1 LRCH4 LYRM4 MACROH2A2 MARCKSL1 MCRIP2 MED1 MFAP1 MIB2 MINK1 MOCS2 MSTO1 MTRES1 NAA10 NAIP NAMPT NAPA NAT10 NAT2 NAXD NDC1 NDUFS8 NFATC2 NIP7 NMT1 NNMT NOA1 NOP58 NRDC NSRP1 NUDT1 NUDT6 NUP37 OAT OGFOD2 OSBPL9 P4HA1 PCBD1 PCSK1N PDE2A PDIA5 PDIA6 PDSS2 PELP1 PGK2 PHF5A PHYH PKLR PLEKHA1 PLIN1 PLRG1 PNKD PON2 PPIF PPM1B PPP4R3A PRDX3 PRKAA2 PRODH PRPF40A PRPS1 PSMD13 PTGES3 PTPRM QDPR RAB21 RAB29 RAB43 RALA RALB RARS1 RASIP1 RBM42 RBM6 RBMXL1 RHEB RHOG RNF5 RPL10A RPL13 RPL19 RPL23 RPL30 RPL34 RPL7 RPLP0 RPS3 RPS5 RPS6KA1 RRBP1 RSL1D1 SAP18 SCAF8 SCARB2 SDHB SERF2 SERPINB1 SERPINB8 SF3B6 SFN SH3BGRL2 SLC22A1 SLC22A9 SLC25A18 SLC25A28 SLC3A2 SNRNP70 SNX7 SP140L SRP14 SRP19 SSNA1 SSU72 STMN1 SULT1A3 SULT1B1 SUN1 SYNPO SZRD1 TAP2 TBC1D5 TEP1 TFCP2 TGFB1I1 TGM2 THEM6 TIA1 TIMM50 TMA16 TMEM131 TMEM245 TMT1B TMX1 TNPO1 TOMM20 TOR1B TRIAP1 TRMT2A TSPO TXNRD2 UBE2D3 UBE2M UCHL1 UFSP2 UPP1 UQCRQ UTP18 VASP WBP11 WDR43 WFS1 XAB2 XAF1 XPA YARS2 ZC3H14

Column: 41598_2022_15731_MOESM5_ESM.xlsx-CON_all-motif_alt_id
Caption: characterized by a strong enrichment of CTCF and CTCFL motifs (Fig. 4A and Table **S4**)  Supplementary Table S4
Genes (159): ASCL1 ATF4 ATF7 BACH2 BATF3 BHLHE40 BHLHE41 CEBPA CEBPB CEBPD CEBPE CEBPG CLOCK CREB1 CREB3 CREB3L1 CTCF CTCFL DBP E2F1 E2F4 E2F6 EGR1 EGR2 EGR3 EGR4 EHF ELF1 ELF3 ELF4 ELF5 ELK1 ELK3 ELK4 ERF ERG ESR1 ESR2 ESRRB ETS1 ETV1 ETV2 ETV3 ETV4 ETV5 ETV6 FEV FIGLA FLI1 FOS FOSL1 FOSL2 FOXA1 FOXF2 FOXG1 FOXI1 FOXL1 FOXO3 FOXO6 FOXP1 GCM1 GMEB2 HEY1 HEY2 HIC2 HIF1A HINFP HLF HNF4G ID4 IRF4 IRF8 IRF9 JDP2 JUN JUNB JUND KLF13 KLF14 KLF16 KLF4 KLF5 KLF9 MAFK MAX MEIS1 MEIS2 MEIS3 MITF MLX MLXIPL MNT MSC MTF1 MXI1 MYB MYC MYCN MYF6 NEUROD1 NEUROD2 NFE2 NFIA NFIC NFIX NFYA NFYB NHLH1 NR1H4 NR2C2 NR2F1 NR2F2 NR3C2 NR4A1 NR4A2 NRF1 NRL PAX5 PBX2 PBX3 REST RFX2 RFX5 RORA RUNX1 RUNX2 RXRB RXRG SMAD3 SP1 SP2 SP3 SP4 SP8 SPDEF SREBF1 SREBF2 TCF3 TCF4 TFAP2A TFAP2B TFAP2C TFAP4 TFDP1 TFE3 TFEB TFEC THAP1 USF1 USF2 XBP1 ZBTB18 ZBTB33 ZBTB7A ZEB1 ZIC1 ZIC3 ZIC4 ZNF354C

Column: 41598_2022_15731_MOESM5_ESM.xlsx-NASH_all-motif_alt_id
Caption: characterized by a strong enrichment of CTCF and CTCFL motifs (Fig. 4A and Table **S4**)  Supplementary Table S4
Genes (161): ASCL1 ATF4 ATF7 BACH2 BATF3 BHLHE40 BHLHE41 CEBPA CEBPB CEBPD CEBPE CEBPG CLOCK CREB1 CREB3 CREB3L1 CTCF CTCFL DBP E2F1 E2F4 E2F6 EGR1 EGR2 EGR3 EGR4 EHF ELF1 ELF3 ELF4 ELF5 ELK1 ELK3 ELK4 ERF ERG ESR2 ESRRB ETS1 ETV1 ETV2 ETV3 ETV4 ETV5 ETV6 FEV FIGLA FLI1 FOS FOSL1 FOSL2 FOXA1 FOXG1 FOXH1 FOXL1 FOXO6 FOXP1 GCM1 GCM2 GMEB2 HEY1 HEY2 HIC2 HIF1A HINFP HLF HNF4G ID4 INSM1 IRF8 IRF9 JDP2 JUN JUNB JUND KLF13 KLF14 KLF16 KLF4 KLF5 KLF9 MAX MEIS1 MEIS2 MEIS3 MITF MLX MLXIPL MNT MSC MTF1 MXI1 MYB MYC MYCN MYF6 NEUROD1 NEUROD2 NEUROG2 NFE2 NFIA NFIC NFIX NFYA NFYB NHLH1 NR1H4 NR2C2 NR2F1 NR2F2 NR3C1 NR3C2 NR4A1 NR4A2 NRF1 NRL PAX1 PAX5 PBX2 PBX3 REST RFX5 RORA RUNX1 RUNX2 RXRB RXRG SCRT2 SNAI2 SP1 SP2 SP3 SP4 SP8 SPDEF TCF3 TCF4 TEF TFAP2A TFAP2B TFAP2C TFAP4 TFDP1 TFE3 TFEB TFEC THAP1 TP53 TWIST1 USF1 USF2 VDR XBP1 ZBTB18 ZBTB33 ZBTB7A ZEB1 ZIC1 ZIC3 ZIC4 ZNF354C

Column: 41598_2022_15731_MOESM5_ESM.xlsx-BSA_all-motif_alt_id
Caption: characterized by a strong enrichment of CTCF and CTCFL motifs (Fig. 4A and Table **S4**)  Supplementary Table S4
Genes (174): ASCL1 ATF4 ATF7 BACH2 BATF3 BHLHE40 BHLHE41 CEBPB CEBPD CEBPG CLOCK CREB1 CREB3 CREB3L1 CTCF CTCFL DBP E2F1 E2F4 EBF1 EGR2 EHF ELF1 ELF3 ELF4 ELK1 ELK3 ELK4 ERF ERG ESR2 ETS1 ETV1 ETV3 ETV4 ETV5 ETV6 FEV FIGLA FLI1 FOS FOSL1 FOSL2 FOXA1 FOXD2 FOXG1 FOXH1 FOXI1 FOXL1 FOXO3 FOXP1 FOXP3 GCM1 GCM2 GLI2 HEY1 HEY2 HIC2 HIF1A HINFP HLF HNF4G ID4 JDP2 JUN JUNB JUND KLF13 KLF14 KLF16 KLF4 KLF5 KLF9 MAFF MAFG MAFK MAX MEIS1 MEIS2 MEIS3 MGA MITF MLX MLXIPL MNT MSC MTF1 MXI1 MYB MYC MYCN MYF6 NEUROD1 NEUROD2 NEUROG2 NFE2 NFIA NFIC NFIX NFKB1 NFKB2 NFYA NFYB NHLH1 NR1H4 NR2F1 NR2F2 NR4A2 NRF1 NRL PAX1 PAX5 PBX2 PBX3 PKNOX1 PKNOX2 PPARG REL RELA RELB REST RFX2 RFX3 RFX4 RFX5 RORA RUNX1 RUNX2 RUNX3 SMAD3 SP1 SP2 SP3 SP4 SP8 SPDEF SREBF1 SREBF2 TBX1 TBX15 TBX19 TBX2 TBX4 TBX5 TBXT TCF3 TCF4 TEAD1 TEAD2 TEAD3 TEAD4 TFAP2A TFAP2B TFAP2C TFAP4 TFDP1 TFE3 TFEB TFEC TGIF2 THAP1 TWIST1 USF1 USF2 XBP1 ZBTB18 ZBTB33 ZBTB7A ZBTB7C ZEB1 ZIC1 ZIC3 ZIC4 ZNF354C

Column: 41598_2022_15731_MOESM5_ESM.xlsx-PAL_all-motif_alt_id
Caption: characterized by a strong enrichment of CTCF and CTCFL motifs (Fig. 4A and Table **S4**)  Supplementary Table S4
Genes (155): ASCL1 ATF4 ATF7 BACH2 BATF3 BHLHE40 BHLHE41 CEBPG CREB1 CREB3 CREB3L1 CTCF CTCFL DBP E2F1 E2F4 EBF1 EGR1 EGR2 EHF ELF1 ELF3 ELF4 ELK1 ELK3 ELK4 ERF ERG ESR2 ETS1 ETV1 ETV2 ETV3 ETV4 ETV5 ETV6 FEV FIGLA FLI1 FOS FOSL1 FOSL2 FOXA1 GCM1 GCM2 GLI2 HEY1 HEY2 HIC2 HIF1A HINFP HLF ID4 JDP2 JUN JUNB JUND KLF13 KLF14 KLF16 KLF4 KLF5 KLF9 MAFF MAFG MAFK MAX MEIS1 MEIS2 MEIS3 MGA MITF MLX MLXIPL MNT MTF1 MXI1 MYB MYC MYCN NEUROD1 NEUROD2 NFE2 NFIA NFIC NFIX NFKB1 NFKB2 NFYA NFYB NHLH1 NR1H4 NR2F1 NR4A2 NRF1 NRL PAX1 PAX5 PAX9 PBX2 PBX3 PKNOX2 REL RELA REST RFX2 RFX3 RFX4 RFX5 RORA RUNX1 RUNX2 RUNX3 SMAD3 SP1 SP2 SP3 SP4 SP8 SPDEF SREBF1 SREBF2 TBX1 TBX15 TBX4 TBX5 TCF3 TCF4 TEAD1 TEAD2 TEAD3 TEAD4 TFAP2A TFAP2B TFAP2C TFAP4 TFDP1 TFE3 TFEB TFEC TGIF2 THAP1 TWIST1 USF1 USF2 XBP1 ZBTB18 ZBTB33 ZBTB7A ZBTB7C ZEB1 ZIC1 ZIC3 ZIC4 ZNF354C

Column: 41598_2022_15731_MOESM5_ESM.xlsx-CON-specific_DI-motif_alt_id
Caption: characterized by a strong enrichment of CTCF and CTCFL motifs (Fig. 4A and Table **S4**)  Supplementary Table S4
Genes (89): ASCL1 ATF4 BACH2 CEBPB CEBPD CEBPE CEBPG CREB1 CTCF CTCFL DBP E2F4 EHF ELF1 ELF3 ELF4 ELF5 ELK1 ELK3 ELK4 ERF ERG ESR2 ETS1 ETV1 ETV2 ETV3 ETV4 ETV5 ETV6 FEV FLI1 FOS FOSL1 FOSL2 HNF4G JDP2 JUN JUNB JUND KLF14 KLF16 KLF4 KLF5 MAFF MAFG MAFK MAX MEIS1 MEIS2 MEIS3 MITF MSC NEUROD1 NFE2 NFIX NR1H4 NR2C2 NR2F1 NR2F2 NR4A1 NR4A2 NRL PAX5 PBX2 PBX3 RORA RXRB RXRG SP1 SP2 SP3 SP4 SPDEF SPIB TFAP2A TFAP2B TFAP2C TFDP1 TFE3 TFEB TFEC THAP1 USF1 USF2 ZBTB7A ZIC1 ZIC3 ZIC4

Column: 41598_2022_15731_MOESM5_ESM.xlsx-NASH-specific_DI-motif_alt_id
Caption: characterized by a strong enrichment of CTCF and CTCFL motifs (Fig. 4A and Table **S4**)  Supplementary Table S4
Genes (77): ASCL1 ATF4 CEBPA CEBPB CEBPD CEBPE CEBPG CREB1 CTCF CTCFL DBP E2F1 ESR2 ESRRB ETV3 FIGLA FOXA1 GCM1 HEY1 HEY2 HIC2 HLF HNF4G ID4 JUN KLF4 KLF9 MAX MEIS2 MEIS3 MITF MLXIPL MNT MSC MXI1 MYC MYCN NEUROD1 NEUROD2 NFIA NFIC NFIX NHLH1 NR1H4 NR2C2 NR2F1 NR2F2 NR4A1 NR4A2 NRF1 NRL PAX5 PBX2 PBX3 REST RORA RXRB RXRG SNAI2 TCF3 TCF4 TFAP2A TFAP2B TFAP2C TFAP4 TFE3 TFEB TFEC THAP1 TWIST1 USF1 USF2 ZBTB7A ZEB1 ZIC1 ZIC3 ZIC4

Column: 41598_2022_15731_MOESM5_ESM.xlsx-CON-specific_PR-motif_alt_id
Caption: characterized by a strong enrichment of CTCF and CTCFL motifs (Fig. 4A and Table **S4**)  Supplementary Table S4
Genes (77): ASCL1 ATF4 ATF7 BACH2 CEBPG CREB1 CTCF CTCFL DBP EGR2 EGR3 EHF ELF1 ELF3 ELF4 ELF5 ELK1 ELK3 ELK4 ERF ERG ESR2 ETS1 ETV1 ETV2 ETV3 ETV4 ETV5 ETV6 FEV FLI1 FOS FOSL1 FOSL2 HNF4G JDP2 JUN JUNB JUND KLF14 KLF16 KLF4 KLF5 KLF9 MAFK MEIS1 MEIS2 MEIS3 MSC NFE2 NHLH1 NR2C2 NR2F1 PAX5 PBX2 PBX3 RORA RXRG SP1 SP2 SP3 SP4 SP8 SPDEF SPI1 SPIB TFAP2B TFAP2C TFE3 TFEB TFEC THAP1 USF1 USF2 ZBTB7A ZIC4 ZNF354C

Column: 41598_2022_15731_MOESM5_ESM.xlsx-NASH-specific_PR-motif_alt_id
Caption: characterized by a strong enrichment of CTCF and CTCFL motifs (Fig. 4A and Table **S4**)  Supplementary Table S4
Genes (78): ASCL1 ATF4 ATF7 BHLHE40 CEBPA CEBPB CEBPD CEBPE CEBPG CREB1 CREB3L1 CTCF CTCFL ELF4 ELK1 ESR2 ESRRB FIGLA HEY1 HEY2 HIC2 HLF HNF4G ID4 JUN KLF14 KLF16 KLF4 KLF5 KLF9 MAX MEIS2 MEIS3 MITF MLXIPL MNT MXI1 MYC MYCN NEUROD1 NFIA NFIC NFIX NHLH1 NR1H4 NR2C2 NR2F1 NR2F2 NR4A2 NRF1 PAX5 PBX3 REST RORA RXRB RXRG SP1 SP2 SP3 SP4 SP8 TCF3 TCF4 TFAP2B TFAP2C TFAP4 TFE3 TFEB TFEC THAP1 USF1 USF2 ZBTB7A ZEB1 ZIC1 ZIC3 ZIC4 ZNF354C

Column: 41598_2022_15731_MOESM5_ESM.xlsx-BSA-specific_DI-motif_alt_id
Caption: characterized by a strong enrichment of CTCF and CTCFL motifs (Fig. 4A and Table **S4**)  Supplementary Table S4
Genes (156): ASCL1 ATF4 ATF7 BACH2 BATF3 CREB1 CREB3 CTCF CTCFL DBP E2F1 EBF1 EGR2 EHF ELF1 ELF3 ELF4 ELF5 ELK1 ELK3 ELK4 EOMES ERF ERG ESR2 ETS1 ETV1 ETV3 ETV4 ETV5 FEV FIGLA FLI1 FOS FOSL1 FOSL2 FOXA1 FOXD1 FOXD2 FOXF2 FOXG1 FOXI1 FOXL1 FOXO3 FOXO6 FOXP1 FOXP3 GCM1 GCM2 GLI2 HEY1 HEY2 HIC2 HLF HNF4G ID4 JDP2 JUN JUNB JUND KLF13 KLF14 KLF16 KLF4 KLF5 KLF9 MAFF MAFG MAFK MAX MEIS1 MEIS2 MEIS3 MGA MITF MLXIPL MNT MSC MTF1 MXI1 MYB MYC MYCN MYF6 NEUROD1 NEUROD2 NFE2 NFIA NFIC NFIX NFKB1 NFKB2 NFYA NHLH1 NR1H4 NR2F1 NR2F2 NR4A2 NRF1 NRL PAX5 PAX9 PBX2 PBX3 RBPJ REL RELA RELB REST RFX2 RFX3 RFX4 RFX5 RORA RUNX1 RUNX2 RUNX3 SMAD3 SNAI2 SP2 SP3 SP4 SP8 SREBF1 SREBF2 TBX1 TBX15 TBX2 TBX4 TBX5 TCF3 TCF4 TEAD1 TEAD2 TEAD3 TEAD4 TFAP2A TFAP2B TFAP2C TFAP4 TFE3 TFEB TFEC TGIF2 THAP1 TWIST1 USF1 USF2 ZBTB18 ZBTB7A ZBTB7C ZEB1 ZIC1 ZIC3 ZIC4 ZNF354C

Column: 41598_2022_15731_MOESM5_ESM.xlsx-BSA-specific_PR-motif_alt_id
Caption: characterized by a strong enrichment of CTCF and CTCFL motifs (Fig. 4A and Table **S4**)  Supplementary Table S4
Genes (121): ASCL1 ATF4 ATF7 BACH2 BATF3 BHLHE40 CLOCK CREB1 CREB3L1 CTCF CTCFL E2F1 E2F4 EGR2 ELF4 ERF ESR2 FIGLA FOS FOSL1 FOSL2 FOXA1 GCM1 GCM2 GLI2 HEY1 HEY2 HIC2 HNF4G ID4 JDP2 JUN JUNB JUND KLF13 KLF14 KLF16 KLF4 KLF5 KLF9 MAFF MAFG MAFK MAX MEIS1 MEIS2 MEIS3 MGA MITF MLX MLXIPL MNT MTF1 MXI1 MYC MYCN NEUROD1 NEUROD2 NFE2 NFIC NFIX NFKB2 NFYA NHLH1 NR1H4 NR2F1 NR2F2 NR4A2 NRF1 NRL PAX5 PBX2 PBX3 RELA REST RFX2 RFX3 RFX5 RORA RUNX1 RUNX2 RUNX3 SMAD3 SNAI2 SP1 SP2 SP3 SP4 SP8 SREBF1 SREBF2 TBX15 TBX2 TBX4 TBX5 TBXT TCF3 TCF4 TEAD1 TEAD2 TEAD3 TEAD4 TFAP2A TFAP2B TFAP2C TFAP4 TFE3 TFEB TFEC TGIF2 THAP1 TWIST1 USF1 USF2 ZBTB7A ZBTB7C ZEB1 ZIC1 ZIC3 ZIC4 ZNF354C
